Paper: PMC4674683
Gene lists read by software from the paper's tables and supplementary files (Rummagene). Names were converted to human gene symbols, whatever the organism studied; row order is not kept.

Column: ncomms10075-s2.xlsx-Sheet1-Unnamed_0
Caption: Supplementary Data 1UV-, p38-, and MK2-regulated phosphorylation sites on centriolar satellite proteins
Genes (8): C2CD3 CEP131 DISC1 HTT MIB1 OFD1 PCM1 SSX2IP
